Paper: PMC12796085
Source: Rummagene, which extracts columns of genes from supplementary tables. Genes are given as human symbols even where the study used another organism, and not in the table's order.

Column: 12672_2025_Article_4218.nxml--Gene
Genes (7): FBXW7, KRAS, MET, MYC, PTEN, RB1, TP53
